Gene lists read by software from the paper's tables and supplementary files (Rummagene). Names were converted to human gene symbols, whatever the organism studied; row order is not kept.

Genes (19): AGPAT2, CDKAL1, CKAP4, CNBP, ERLIN1, ERLIN2, FOXK1, HSPA5, HSPA8, KIDINS220, KIN, MAZ, MLEC, NR2F2, PLD3, POLR3B, RNF170, VDAC2, VMA12
Column: media-2.xlsx-2-SARS-CoV-2_interactors-Unnamed_2; media-2.xlsx-4-Overlap-SARS-Cov-2

Genes (19): ATP6AP1, BRAP, CLCN7, EIF4E2, ERLIN1, ERLIN2, FLOT2, GIGYF2, HDAC6, OSTM1, PHB1, PHB2, RNF170, SPIN1, STOML2, TBL1XR1, THOC6, TMEM43, VMA12
Column: media-2.xlsx-3-SARS-CoV-2_interactors-Unnamed_2; media-2.xlsx-4-Overlap-SARS-Cov-1

Genes (34): AGPAT2, ATP6AP1, BRAP, CDKAL1, CKAP4, CLCN7, CNBP, EIF4E2, ERLIN1, ERLIN2, FLOT2, FOXK1, GIGYF2, HDAC6, HSPA5, HSPA8, KIDINS220, KIN, MAZ, MLEC, NR2F2, OSTM1, PHB1, PHB2, PLD3, POLR3B, RNF170, SPIN1, STOML2, TBL1XR1, THOC6, TMEM43, VDAC2, VMA12
Column: media-2.xlsx-4-Overlap-Unique

Genes (187): ABCB8, ABCD3, ABHD12, ADAMTS1, ALG11, ALG6, AMFR, ANXA11, ARMC6, ARMC8, ASAH1, ATP1A1, ATP1B3, ATP2A2, ATP6AP1, ATP6AP2, B2M, BAG2, BET1, C1GALT1C1, CANX, CARM1, CCN1, CCPG1, CDS2, CHID1, CHPF2, CHRNA5, CLCC1, CLGN, CLPTM1L, CNNM3, COMMD4, DDOST, DERL1, DGKE, DHCR7, DIMT1, DIPK2A, DNAJB11, DNAJB9, DNAJC16, DNAJC3, DNM1L, EDC3, EI24, ELOVL2, EPHB4, ERGIC3, ERLIN1, ERLIN2, FAF2, FAM120A, FAM3A, FBXO45, FUCA2, G6PC3, GALNT1, GALNT14, GALNT2, GANAB, GET4, GID4, GID8, GLB1L2, GPAA1, GPX8, GRAMD1A, GUSB, HAPLN3, HERPUD1, HLA-A, HLA-B, HS6ST2, HSPA5, HYOU1, IDI1, ITGB1, LBR, LCLAT1, LMAN1, LMAN2, LMAN2L, LONP1, LPCAT3, LRIG1, LSR, MAEA, MAGT1, MANF, MKLN1, MLEC, MMGT1, MOGS, MRFAP1, MYCBP2, NCLN, NCSTN, NETO2, NGLY1, NOMO2, NUP210, OS9, OSTC, P4HA1, PCOLCE2, PGAP1, PLAT, PLSCR1, POM121C, PON2, PPT1, PRKDC, PSEN2, PTDSS1, PTGFRN, RAB39A, RAE1, RANBP10, RANBP9, RFT1, RMND5A, RMND5B, RNF5, RPN1, RPN2, RPS27A, SCAMP4, SCARB1, SCD, SDF2L1, SEC11A, SEC61A2, SEC61B, SEL1L, SERPINE2, SIGMAR1, SLC25A19, SLC25A3, SLC30A7, SLC35B2, SLC39A14, SLC39A7, SLC3A2, SMPD4, SNRPC, SOAT1, SPCS3, SPINT2, SPRYD3, SSR4, STC2, STT3A, STT3B, SURF4, TAF6L, TECR, TFRC, TIMM21, TM9SF2, TM9SF3, TMCO1, TMED10, TMED2, TMED5, TMEM109, TMEM160, TMEM33, TMEM43, TMX1, TOR1AIP2, TSPO, UBL4A, UGGT1, UGT8, UQCRH, UQCRQ, VDAC2, VKORC1, VKORC1L1, WDR26, WLS, XPO1, YPEL5, ZMYM3, ZMYND19, ZNF581
Column: media-5.xlsx-Proteins-sorted-filtered-Unnamed_6; media-4.xlsx-5-Overlap-MediumHighConfid-Unique

Genes (83): ABCB8, ABCD3, ABHD12, ALG11, ANXA11, ATP1A1, ATP2A2, ATP6AP1, ATP6AP2, BAG2, C1GALT1C1, CANX, CCPG1, CHID1, CHRNA5, COMMD4, DDOST, DGKE, DHCR7, DNAJB9, DNAJC16, DNAJC3, EPHB4, ERGIC3, ERLIN1, ERLIN2, FAF2, FAM3A, FUCA2, G6PC3, GALNT14, GET4, GLB1L2, GPAA1, HAPLN3, HERPUD1, HLA-A, HS6ST2, HSPA5, ITGB1, LMAN2L, LONP1, LPCAT3, LSR, MAGT1, MMGT1, NETO2, OSTC, PGAP1, PRKDC, RAB39A, RFT1, RNF5, RPN1, RPN2, RPS27A, SCAMP4, SLC25A3, SLC39A14, SLC39A7, SMPD4, SPINT2, SSR4, STC2, STT3A, STT3B, SURF4, TAF6L, TECR, TIMM21, TM9SF2, TMEM109, TMEM33, TMEM43, TMX1, UBL4A, UQCRH, UQCRQ, VDAC2, VKORC1, VKORC1L1, XPO1, ZNF581
Column: media-4.xlsx-2-SARS-CoV-2-interactors-Unnamed_2; media-4.xlsx-5-Overlap-MediumHighConfid-SARS-Cov-2; media-4.xlsx-6-Overlap-HighConfid-SARS-Cov-2

Genes (118): ADAMTS1, AMFR, ARMC6, ARMC8, ASAH1, ATP1B3, ATP6AP1, ATP6AP2, B2M, BAG2, C1GALT1C1, CANX, CARM1, CCN1, CCPG1, CHID1, CHPF2, CHRNA5, CLCC1, CLGN, COMMD4, DDOST, DIPK2A, DNAJB11, DNAJB9, DNAJC16, DNAJC3, EDC3, EPHB4, ERGIC3, ERLIN1, ERLIN2, FBXO45, FUCA2, GALNT1, GALNT14, GALNT2, GANAB, GET4, GID4, GID8, GPAA1, GPX8, GUSB, HERPUD1, HLA-A, HLA-B, HS6ST2, HYOU1, IDI1, ITGB1, LMAN1, LMAN2, LMAN2L, LONP1, MAEA, MAGT1, MANF, MKLN1, MMGT1, MOGS, MYCBP2, NCLN, NCSTN, NETO2, NOMO2, NUP210, OS9, P4HA1, PCOLCE2, PLAT, POM121C, PPT1, PTGFRN, RAE1, RANBP10, RANBP9, RMND5A, RMND5B, RNF5, RPN1, RPN2, SCARB1, SDF2L1, SEC11A, SEL1L, SERPINE2, SLC25A19, SLC3A2, SMPD4, SPCS3, SPINT2, SPRYD3, SSR4, STC2, STT3A, STT3B, SURF4, TAF6L, TECR, TFRC, TIMM21, TM9SF2, TMED10, TMED2, TMED5, TMEM160, TMEM33, TMEM43, TOR1AIP2, UGGT1, UGT8, VKORC1, WDR26, WLS, YPEL5, ZMYND19, ZNF581
Column: media-4.xlsx-3-SARS-CoV-1-interactors-Unnamed_2; media-4.xlsx-5-Overlap-MediumHighConfid-SARS-Cov-1; media-4.xlsx-6-Overlap-HighConfid-SARS-Cov-1

Genes (88): ABCB8, ABCD3, ALG11, ALG6, ATP1B3, ATP2A2, ATP6AP2, BET1, C1GALT1C1, CANX, CCPG1, CDS2, CHRNA5, CLGN, CLPTM1L, CNNM3, DDOST, DERL1, DHCR7, DIMT1, DIPK2A, DNM1L, EI24, ELOVL2, ERGIC3, FAM120A, FAM3A, G6PC3, GPAA1, GPX8, GRAMD1A, HLA-A, HLA-B, HS6ST2, LBR, LCLAT1, LMAN2L, LRIG1, LSR, MAGT1, MLEC, MMGT1, MRFAP1, NETO2, NGLY1, OSTC, PGAP1, PLSCR1, PON2, PSEN2, PTDSS1, RFT1, RNF5, RPN1, RPN2, SCAMP4, SCARB1, SCD, SEC11A, SEC61A2, SEC61B, SEL1L, SIGMAR1, SLC30A7, SLC35B2, SMPD4, SNRPC, SOAT1, SPCS3, SPINT2, STT3A, STT3B, SURF4, TECR, TIMM21, TM9SF2, TM9SF3, TMCO1, TMEM33, TMEM43, TSPO, UGT8, VDAC2, VKORC1, VKORC1L1, WLS, ZMYM3, ZNF581
Column: media-4.xlsx-4-OC43_interactors-Unnamed_2; media-4.xlsx-5-Overlap-MediumHighConfid-OC43; media-4.xlsx-6-Overlap-HighConfid-OC43

Genes (48): ARMC8, ATP2A2, BAG2, CANX, CCPG1, CLGN, DDOST, DHCR7, ERLIN1, ERLIN2, FAM120A, FBXO45, GET4, GID8, HERPUD1, HLA-A, HS6ST2, HSPA5, IDI1, LONP1, MAEA, MAGT1, MKLN1, MMGT1, MRFAP1, MYCBP2, NETO2, PCOLCE2, PRKDC, RANBP10, RANBP9, RFT1, RMND5A, RNF5, RPS27A, SEC11A, SLC39A7, STT3B, SURF4, TIMM21, TM9SF2, TMEM33, TMEM43, VKORC1, WDR26, WLS, YPEL5, ZNF581
Column: media-4.xlsx-6-Overlap-HighConfid-Unique

Genes (33): ATP6AP1, BRAP, CDKAL1, CKAP4, CLCN7, CNBP, EIF4E2, ERLIN1, ERLIN2, FLOT2, FOXK1, GIGYF2, HDAC6, HSPA5, HSPA8, KIDINS220, KIN, MAZ, MLEC, NR2F2, OSTM1, PHB1, PHB2, PLD3, POLR3B, RNF170, SPIN1, STOML2, TBL1XR1, THOC6, TMEM43, VDAC2, VMA12
Column: media-3.xlsx-Proteins-sorted-filtered-Unnamed_4

Paper: PMC7373130
